Gene lists read by software from the paper's tables and supplementary files (Rummagene). Names were converted to human gene symbols, whatever the organism studied; row order is not kept.

Genes (172): APOA1 DYNLT3 HMGB3 APOE IDH1 PLIN2 UTF1 VCAN SPARC CTSE SLC7A7 S100A16 XAGE2 DND1 ASRGL1 POU5F1 DPPA2 S100A14 MAD2L2 MARCKS KLF6 PTGR1 ETV4 UPP1 SLC2A3 NDUFAB1 MCL1 IFITM3 TMSB4X STMN1 TMEM141 NODAL PPP1R14A APOA2 TRIML2 ID1 NLRP7 TPST2 LGALS1 PMAIP1 GATA3 DUSP4 MYBL2 FZD5 MGST2 HSPB1 TMEM88 MDK MT1H SERPINE2 PDGFRA LAPTM4B GATA2 SCGB3A2 CKB DPP4 COL4A1 SEPHS2 PSRC1 SERINC5 ZFP57 MT1F ZSCAN10 PHLDA1 SERPINH1 REST TENT5B UCHL1 LBH VSIG10 PCBD1 BPNT2 ADD3 IFITM1 FSCN1 GAL B3GNT7 FGF4 CDH2 COL4A2 TBCA UACA MRS2 ALDH2 CALM2 MT1G PRR13 TERF1 CST3 FRAT2 FOXH1 SPP1 NUDT15 KHDC3L ATG3 RSPO3 FGFR1 KHDC1L USP28 RAB3B MGST3 PIM2 TLN2 CAPG FLRT3 CYP2S1 SUSD2 CD99 MKRN1 TMSB10 TCEA1 OTX2 CNN3 NANOG MT2A GJA1 ACTG1 PODXL ODC1 SOX2 LRRK1 TMEM123 FST APOC1 STOM S100A13 SOX17 RNASE1 CDKN1C CRIPTO NQO1 GSTP1 MIF ALKBH7 PAPOLA VENTX ARID3A GDF3 LGALS2 PDPN FN1 L1TD1 GSTO1 S100A10 PGF GPX2 CCNE1 AK4 CHST2 GATA6 BAMBI CD9 PARP1 HAS2 MT1X KRT18 DPPA4 TUBB4A KRT8 CXADR GPC3 TUBA1A PRDM14 ALPL GSN MSH6 MT1E SPRY2 DPPA5 BMP2 EGLN3 TUBB2B
Column: 41556_2024_1367_MOESM4_ESM.xlsx-Supplementary_1-HUMAN; 41556_2024_1367_MOESM4_ESM.xlsx-Supplementary_1-Unnamed_8

Genes (205): GPX1 RHOBTB1 CGB2 ARHGAP18 MKNK2 COBLL1 TFAP2C UFM1 MBD3 ABHD5 GNAS DNAJB9 EZR LMNA RPS27 TYRO3 FDX1 MED13 SLC3A2 SDC1 PDIA3 CALR EIF2B2 QKI PRR5 HSPB8 PDLIM2 RDX MIDN HSPB1 RYBP KRT19 TUBB CDC37 EIF1 HSPA8 TNFRSF1B LYPD3 SGK1 TRPV2 SESTD1 ARL4C MAP1LC3B ATP1B1 PPP1CB DNAJA1 RPN2 JUND SPCS2 CYP19A1 DUSP5 HMOX1 GPT2 COPE CD63 C1QBP SDCBP CEBPB TBX3 GADD45G RPS18 FAU CYP11A1 PRR9 ATP5MK PPM1B GALNT2 MAN1A2 PGRMC2 CCNE1 FADS3 PITX1 ARF1 HPCAL1 SELENOK CANX SLCO4A1 YWHAZ CGB7 ELOC PHKG2 CD274 DDX3X RAB11A RCN1 KHK EIF4G2 PTP4A2 KRT18 ATP5MJ ARF4 SP6 UBE2G1 LMO4 PGF CBLB BASP1 ANXA1 TPT1 SLC19A1 KIF2A CGB3 XBP1 CGB8 NRBF2 FABP5 CRIP2 SELENOS LGALS16 IFRD1 FHDC1 ATP5PF SLC40A1 XAGE2 KRT23 TRIR IER2 TXN C1orf21 SEC61G ETF1 SIN3B CSNK1A1 SH3BP5 PLIN2 SLTM NEURL1 PIK3C2A TIPARP TIMM13 SLC25A5 NUCB2 UBALD2 TNFAIP2 CGB5 BRD4 MRFAP1 GATA2 TMSB4X HSPA5 RAB11FIP1 HAPSTR1 S100A10 TOP1 NR2F6 ELOB FKBP1A MFSD12 PRKCZ DNAJC3 NUS1 SEM1 PDIA6 BNIP3 RPL21 PACSIN2 ATF3 RACK1 PRRC2C BTG1 RPL18A PABPC1 LYN RPS29 ATP5MC1 MGAT4A RAB2A CGA SERP1 PPIA NCOA3 SPCS3 ZNF114 HERPUD1 AZIN1 RPL41 LARP1B FNDC3A GSK3B RPL23A RPL36A IER5L ANXA5 HSP90B1 RPL13A HDLBP TDRP HOPX ARID3A EPB41L3 EIF2AK1 ATP5MF KIF21A CDYL HSPD1 RAP1B TNPO1 SIAH2 MUC15 P4HB SERF2 SIAH1 S100P CD55 SSR3
Column: 41556_2024_1367_MOESM4_ESM.xlsx-Supplementary_1-Unnamed_11; 41556_2024_1367_MOESM4_ESM.xlsx-Supplementary_1-Unnamed_19

Genes (476): MRPL9 EEF1A1 RPS18 EGR1 GK PMAIP1 MX1 ENO1 CORO1A ARGFX FBXO2 MRPL34 WDR6 SULT1A3 IMP4 SALL3 RPLP1 ADRM1 DSEL CYP1B1 GFPT2 SPRY2 MRPL36 ZNF578 GABARAP DPP3 UBC PCBP1 ITM2A UBA52 PCSK9 COASY HMGB2 PSENEN CXorf49B KLF4 CRABP2 NFKBIA COA3 SH3BGRL3 RTP3 RPL34 CCDC163 UBB RPS29 GABRP YIPF3 CLDN19 RPL15 SF3B5 OOEP TCF19 EGLN3 ZSCAN10 NHSL3 TET1 RND2 DND1 RPL39 TENT5B SLC1A5 SUSD2 AUP1 PSME2 CDH3 RPS27A LIMD2 GPM6A CCNL1 NANOGP8 JARID2 TOMM7 RPL7A PIMREG NAA38 BEX4 BACC1 SLC35F6 MRPS24 CALM1 RPLP0 FOS SERTAD1 HNRNPD MARCKSL1 CGA SLX1A RPS17 TUBA1A HGH1 FNDC10 OVCA2 SYVN1 DLL3 EEF1G RPL4 OTUD1 RPL14 RPP21 RCBTB1 PIGBOS1 CXorf49 APOBEC3C FAM193B TUBA4A CBX2 PSMG3 NOP16 AASS MDP1 C19orf33 HSPB1 CKB NRIP3 CNN2 HBA2 COPS6 TRIM60 GPAA1 CLU KLF17 BOP1 RPL28 NUDT10 S100A10 RPL10 ATP5MC3 CGB5 HMGA1 GPS2 MYD88 RPL38 HPDL PSRC1 NR1H2 B3GNT7 RAB15 HBA1 TUBB2A DUSP7 STRBP LIN28A RPL19 RPS27 PDPN TCF3 VCX3B AMT TXNIP GSN RNF113A CPSF1 POLD4 TUBA1B VIM IL6R TMSB10 RANGRF LRRK1 COL1A1 PATZ1 CGB2 TAF7 ACTB NAPRT THBS1 DCAF4L2 NDUFV1 SOCS3 KRTCAP3 TUBB3 ACHE SRGAP2B TUBB2B PSORS1C2 GDF3 SET NOP58 MPV17L2 SSB RPSA SRSF2 RNASE10 PTPRK MEX3A SLIRP SERPINB6 ARFRP1 RPS28 SEPHS2 ACTG1 CSRP2 HPS6 CTSF PTMA CAVIN1 RPS23 REC8 RPS24 MRPL51 ZIK1 RASD1 RPL24 MRPL38 NOTCH1 HIGD2A NNAT FBXO44 TOMM6 CD24 XTBD1 FAM151A CABYR NAP1L1 MEA1 BAMBI LEFTY1 PODXL BOLA2B RPL11 RPL41 ATP5PD VRTN FCGBP ZNF878 ZNF99 SALL4 TRPT1 FBXW5 SLC25A11 RASL11B MRPL53 HELLS APEX1 MYBL2 RBM3 MAGED4 UNC119 C14orf119 TP53I3 THAP11 TUBB4A ALDOC RPL23 ATP5MJ NPIPB12 LAMTOR2 TXN ATG9B RPL37 RPL23A GRB7 GLMP SHISA2 KTI12 GEMIN4 RPS15A RPS9 RNASEK PNMA1 NACA FHL1 PROCR MTFP1 FZD7 EZR UCHL1 RARRES2 NRBP2 SCGB3A2 COX5A RPS15 KLHL7 RPL31 SAT1 AXL NEK3 CDK2AP2 WBP1 S100A16 LPAR2 SFRP2 APOE SMIM29 FTL HYOU1 NPW ARL4A CREB3 TRAPPC1 RECQL4 CRABP1 TUBB RPL35 RPL35A UQCRB PPP1R11 RPS12 RPS16 PDZD11 DAXX TLN2 NPM1 GCHFR TMEM64 RBM8A RPS2 PIGY THY1 ALDOA RPL32 ENO2 ZYX TSPAN13 CEACAM1 SELENOT RAB34 LGALS1 RPL13A NDUFA6 YBX1 MFAP2 RPL18 RPS21 U2AF1L4 BTBD9 ZNHIT3 SLX1B CDC20 RPS5 GAL RPS14 CD320 RPS7 RHOA RTL8C HSD17B10 RPL8 YWHAE TMBIM1 RPL30 TBCC RPL17 SIAH1 C11orf98 PIM1 ACD RPL12 EIF2B5 GPRC5C MORF4L1 POLR2I ZNF75D RPL27A CDCA3 SNN HAS2 AEN IFI30 PFKP MAT2A RPL37A PYGB DDX28 ZIC3 POLR2F RPS3 SALL2 CXCL12 TRIP6 UTF1 NAGA DDX21 EIF2S2 RPS13 RPS8 RPL26 HNRNPA1L3 VCX3A SLC52A1 TMED1 EEF2 SLC37A4 NCAPD3 GDPD2 RASGEF1A NANOS1 KHDC3L ATF4 RPS11 FOXR1 CYP2S1 EIF1B SHPK VENTX PRODH CCDC8 VCX OLFML3 SERBP1 RPS4X RPL29 EPHA1 MSTO1 EIF3K S100A14 AARS2 SERPING1 TPT1 TNFRSF12A CFL1 RPS19 MYCL ALPL UBL4A PPIA TRAPPC5 ARF5 RBM4 IER3 RPL3 RPL5 HDGFL1 SCO2 GGNBP2 DOLK ENPP1 TNFRSF1A RPS6 RPS3A RPL22 WDR83OS OXT POP7 MYC ZNF593 EIF4A1 UQCRQ CDR2L SCAND1 RPL27 RPL13 MCL1 PABPC1 CRB3 ALKBH7 SLC7A3 SPHK1 CCND3 RPLP2 ID1 CDIP1 NLRP7 CCND1 NDUFAB1 LITAF CIB1 SMIM12 PRSS23 ELF3 EIF3C RPL18A BEX3 MAGED4B EIF4A3 TPM2 EMC6 ZNF408 AKAP12 RGS2 GPX2 DPH2 UQCRH RRAD DNMT3L COX8A
Column: 41556_2024_1367_MOESM4_ESM.xlsx-Supplementary_1-Unnamed_21; 41556_2024_1367_MOESM4_ESM.xlsx-Supplementary_1-Unnamed_29

Genes (153): RPL19 CKAP4 VSIG10 RPL10 MIF CST3 RPL23A PSMB4 TMSB4X MDK KRT19 NPC2 KLHDC8B LIMD2 APLP2 TIMM10B APOA2 EEF1G S100A10 WBP1 ACTB POLR2H SELENOT SRSF2 RPL28 RPS4X CD24 C12orf75 CGA RPS18 HSPA8 UBC TUBB2B S100A13 CGB8 CALD1 KTI12 TCP1 DSTN MAGED4B NAA38 RPL39 NDUFA6 NOP56 NQO1 SDHD RPS24 CACYBP TPI1 UBB ZNF593 WDR83OS EIF4A3 FTL IMPDH2 CKB RPL35 CSNK2B RPS14 HYOU1 RPS3A ATF4 RPLP2 RPL11 GAPDH CDIP1 MYL6 DNAJC15 APOE PTMA PSENEN C11orf98 RHOA SGK1 RPL34 TBCA FN1 RPS2 RPS7 LIFR CRABP2 RPL12 RPS27A NACA RPS15 RPL13 RPL15 SF3B5 SRGAP2B APOC1 NOP16 CDCA3 HIGD2A RPS12 CEBPD NCAPD3 RPS19 BEX1 RPL18 RPS9 PDLIM1 CAVIN3 BANF1 EIF4A1 RPL37 SLC25A11 MAGED4 SERF2 SLC39A4 ALDOA TMSB10 ATP5F1B RPLP0 PHB2 RPS23 MRPS24 RPL7A RPS16 FTH1 DPP3 ADD3 IER2 TOMM6 RPS15A TOMM22 RPL14 CDH2 RPS13 RPL24 TPT1 RPL32 RPL35A RPL29 RTL8B RPS8 GPC3 RPLP1 TBCC STOML2 PSMC5 RPL22 AUP1 CGB5 CD99 UQCRH TRO KLF4 RPS26 HSPB1 CADM1 RPS3 CST1 TUBB4B
Column: 41556_2024_1367_MOESM4_ESM.xlsx-Supplementary_1-Unnamed_31; 41556_2024_1367_MOESM4_ESM.xlsx-Supplementary_1-Unnamed_39

Genes (191): UBA52 PTGES3 NAP1L1 RPL18A PRAMEF19 YBX1 GPM6A RPLP2 RPS3 MCAM GNAS UQCRH TACSTD2 SUB1 CD47 TOMM7 RPL28 HSP90AA1 PARK7 RANGRF RPS16 RPS27A RPL7A RPL14 CSRP1 RPS4X ZNF302 ATP5F1B HNRNPA2B1 TOMM6 RPS13 UBB C11orf98 RPS18 RPL15 RPL39 KLF6 RPL37 RPSA NAA38 MRPL34 HSPA8 RPS15 DPP3 RPL18 RPS2 RPL23 EIF4A1 RPL19 RPS24 RPS26 BANF1 MRPS24 TPT1 AKR1B1 RPS14 RPL3 SNRPD1 KHDC1L RPS5 KCNJ3 UQCC4 RPL32 DPPA3 RPL35 RPL37A TUBB6 DNAJB1 RPS3A EEF1A1 SF3B5 HSP90AB1 TBCA TPI1 RNASEK PEBP1 RPL5 RPL34 NAXE S100A16 IFRD2 GCSH RPS17 FABP5 RPS6 RPL24 DIO2 RPL12 RPL8 RPL27A TUBB4A HMGA1 LYPLA2 SELENOT RPS23 ZWINT EIF2S2 MIF MORF4L1 CRIP1 RPLP1 NPM1 XRCC5 PRSS8 RPS8 BTF3 B2M RPL11 COA3 ATF4 NOP16 SUMO2 NACA FSTL3 RPL26 BTBD9 RPS15A PPT1 ALDOA ALPP RPS7 GABARAP RPL22 CALM1 SERBP1 ARPC2 SLC7A4 YWHAE RPL38 FABP3 MEA1 ANP32B RPL21 CGA S100A14 RPL23A FGF23 CLDN4 NDUFA6 PAPOLA TUBB4B TMSB4X PRRC2C NME2 SRSF2 WDR83OS RPL30 CGB5 RPL13 HNRNPM VSIR NASP FTH1 RPS9 EIF4A3 DPH2 CGB3 RHOA SERPINB6 RPL17 SNRPG CDKN1C RPS19 ARID3A TAGLN2 BOLA2B HNRNPR MRPL53 EEF1G DNMT3L CARHSP1 RPLP0 RPL9 AXL TRMT112 RPL6 CGB8 RPL29 RPS12 EIF5B ALPG OVCA2 NUCLEOLIN UQCRQ RPL13A YIPF3 PTMA HNRNPC RPL35A RPL27 RPL10
Column: 41556_2024_1367_MOESM4_ESM.xlsx-Supplementary_1-Unnamed_41; 41556_2024_1367_MOESM4_ESM.xlsx-Supplementary_1-Unnamed_49

Genes (1266): PSMB7 DENND1C LEF1 SLC2A3 IFITM1 PRMT1 SERPINE2 SMPD2 GATA4 FZD4 MFAP5 JUN ARPC2 CCDC106 EPB41L2 CHPT1 TRIM37 RCN1 CASK PRCD PNRC1 LGALS1 SORL1 TGFB1I1 USP25 DYNLL1 F2 SSB DCAF5 SLC39A4 SPARC NLRP2 HMGA1 ARL6IP5 LIMD2 HMGB1 TMED2 NDRG2 VCAN LIFR COL1A2 ETF1 WWC2 VPS29 ECM1 GPRC5B NOTUM IGFBP4 ISCA2 AP1S2 ASS1 S100A10 PKIB BEX1 EID1 MORC4 CCND3 NID2 NAB1 H3-3B CALU FOXA2 DAG1 SFRP1 HOXA10 PDK1 DAXX SERPINH1 CD151 PTPRG PKDCC SFRP2 SPTSSA CDK7 BIN2 ITGB5 FN1 BLOC1S6 ZNF706 CASP3 ACTR3 MCM5 LPP CTNND1 ELL2 IGFBP2 PKP3 EDEM1 SNRPF PPIC PITX1 COL18A1 TWSG1 NME4 FBXO2 SMARCD1 PXDC1 SDC4 DNPH1 FRZB IKBIP CD47 SLX9 TUBB2B UBB AFAP1L1 ARPC1A RNASEK VAMP8 DUSP4 CSAD LEFTY1 ASPSCR1 TEK SNX4 PLEKHO1 SUMO1 TRIP4 NT5DC2 FSCN1 ZEB2 CLDN6 GMCL1 CCDC28B HSD17B1 S100P SEMA6A LSR DNAJA2 RPA3 PTBP2 LGALS12 RHOBTB3 FKBP3 ANXA4 NANOG FAM107B LAMA1 RDX ABCG2 ANXA6 UGDH EOMES HPDL RNASE4 KIF2A CECR2 SPINK1 MSH6 CBX5 ADAMTS19 TMEM62 TMEM256 ATP1B3 CNPY2 DUSP5 SOX17 PRDM1 DHRS11 SLC44A1 NR2F2 EMILIN2 SPG21 USP15 PAK2 ATP6V1E1 COPS8 GRAMD2A PEPD PRRX2 GDF3 BAZ1A PON2 SEPHS1 FOXA3 MYO1E FCGRT CSRP2 PCLAF PIK3CB DNMT3B CCNH GNPAT OSTF1 HEG1 CUEDC2 APOO DUT GANAB CDH3 USB1 PLTP CCDC80 GJA1 DBN1 OLFM2 SPATA6 FUS GCLM NOAZFP RARRES1 ERLEC1 CLNS1A VSNL1 CTBP2 RER1 SRPX2 SMARCA1 PIM3 UBALD2 ZNF462 ZNF608 HOXA9 RAB11A REEP3 CENPV SNX2 MSN ATP6AP2 CYP11A1 GSTM5 VEGFB GADD45B FGF2 F11R VRTN PCP4L1 HDHD5 FUOM NPC2 SAT2 TMEM150C FSD1 RMDN3 LMAN2 MSH2 LLGL2 STXBP6 TMED3 MEIS2 FSTL1 CMTM6 SMURF2 IGF1R MBD2 CADM1 EGR1 PDZD8 ARL6IP4 EDF1 IRX4 MARCKS COL6A1 HM13 PITX2 PID1 PTTG1 SLC16A9 MARCKSL1 HSPB1 EIF1 RBPMS2 UFC1 NNAT IDH1 REST HERPUD1 FTHL17 TEAD3 TMED5 PHB1 TFAP2C MRPS17 PCNA RABAC1 GINS2 RNH1 CRTAP DNAH2 NR6A1 CBX1 ADM TAX1BP1 LDB2 PIAS2 ABCA1 SFT2D1 ENO3 TUBA1B FOLR1 EXT1 CCND2 HAPLN1 PCOLCE2 PYGL PDXP SSTR2 APBB2 STMN1 TNIP2 OAZ1 WASF3 CEBPD UNG RASSF8 KDM5B HMOX2 PAPOLA FRMD4B MSX2 CRB3 ARID3A TTR ALDH7A1 S100A11 PEG10 MORF4L1 DPPA3 SHISA5 TPM2 LUM PPID CAPN2 HS6ST2 NPPB JPT1 NES DEPDC7 PMP22 HAS2 KDELR3 ITM2B WDR54 KRT18 HPN LARP7 DYNC2H1 SALL2 TOP1 PPP1R1A PRTG TNIK ZIC3 ZFP36L2 SUZ12 GSE1 NIPSNAP1 MAPK6 RPIA WNK3 ADAMTS6 JARID2 EFHD2 LCP1 FXYD6 BIRC5 HNF1B PSME4 NR2F6 LOXL2 RHEB NDUFA13 NINJ2 LAGE3 SVIP RAB17 HLTF GAL3ST1 BRI3 GNAI1 ZMYND8 MFAP2 DND1 PABPC4 ZNF503 OS9 GFER PAMR1 COL4A1 TMSB15A CA11 LAMA2 ARL4D SET ANOS1 LZIC PCSK5 RAB14 CAVIN3 CYRIB TRIP6 P4HA1 HMGB3 TOP2A TFPI RDM1 DUSP6 IL6ST COL5A2 GHITM GALE TIGAR MBNL3 RNF217 RASSF10 NLRP7 BCKDK PMAIP1 GATA3 LRRIQ1 PBX1 ARL8B ATF3 ITGA1 TMEM45A HSBP1L1 METTL9 CAB39L NET1 CKAP4 LHX1 ITGB1 TXNIP GPR137 TMEM138 GJA5 DMKN DDAH2 COMMD7 CDC20 MGST2 ECE1 ITGA6 AMOTL2 CTSB CCND1 PCBD1 GSN ZNF229 GNG12 ATP6V0C LAIR2 KRT8 APOC1 LIN28B EIF1B GPM6B ARPC1B NRIP1 SPMAP2 SDF2L1 MRPS30 FKBP11 AKT1 DPYSL2 CXCL12 TNKS2 MDH1 STAM GAS6 LMO4 STXBP5L QSOX1 BOD1L1 PTGDS COL4A2 AKR1B1 HNRNPL ALDH2 NOL12 ZPR1 PERP ERICH2 LRATD2 NAV3 SHOX2 KDELR2 REEP5 TPRG1L AKIRIN1 HSDL2 TCF3 CHSY1 IL23A AIF1L DRAM1 CREB3L1 GNAI2 VIM AMT TWIST1 ZNF175 UNC119 HSD17B2 MPEG1 PDZK1 AVPI1 TFDP1 ATP6V0E1 STRADB APOA1 SPRY2 KIT NQO2 UBE2B MAGED2 NADK2 WNT5B PMEPA1 FOXO4 IGSF8 FKBP1A KAT7 P3H1 IDO2 SNX3 PGRMC1 CRMP1 CBS TRABD2B TXN PHC2 CDCA7L CDH2 GALM SMAP2 BTBD10 EMP3 ADAM9 KRT7 PTPRN ADAM19 CALD1 MDFI NECTIN2 CD55 DPYSL3 POLR1D KYAT3 GFPT2 TAGLN TCAF1 ATP6V0B TMEM54 SLC7A3 BEX3 NMRK1 BRD3 MGLL ZDHHC24 ATP2B1 ADD3 GPX4 MEST HSBP1 CENATAC ANXA2 CEP85 CLDN4 AFAP1L2 LRRC1 PAFAH1B3 TPT1 ERRFI1 TINAGL1 RND2 FGF17 PRDX1 PDGFRA TMBIM6 GRHL1 SLC39A8 COMTD1 PPARG CEBPB SLC16A14 MVP S100A14 GSC LMO3 RSRC1 GCM1 SEC11A ANKRD9 FNIP2 UBE2E3 IGFBP3 SMARCA2 COL9A2 APOE TRIM71 ARL1 CFDP1 DDOST PLGRKT ZNF638 DZIP1 ACOT7 CLN5 SFR1 MAGED1 RRBP1 PDCD5 MCM6 ZNF625 FDX1 GLT1D1 HDDC2 HES1 TRIM2 FUCA1 TCF7L2 ISM2 HARS1 PECAM1 BNIP3 GTF2I WEE1 GRB7 SNAPC5 ADGRL3 RGS5 DLX6 CSGALNACT1 FGF12 MRPL57 IGF1 ACVR1B VDAC1 CDH11 CASTOR2 FBN2 CPXM1 TLE5 BTG2 PRR13 ACADS RCC2 SPINT2 TSPAN3 TIA1 PHLDA2 RAB25 ATP1B1 LAMC1 PTMA CA2 OOEP RPP25 DPPA5 HELLS ALPL PALLD SLC29A1 CDCA7 MYC CTSE EBPL ATXN7L3B TMEM141 CDC34 CCNG1 HAPLN3 GPX2 CRHBP NUSAP1 ZNF362 PRXL2A PINK1 SOX2 VENTX ANP32A TMEM205 TRAPPC3 RRAGD CPE GPX8 UACA NECTIN3 HNRNPUL1 TTC3 BST2 ODC1 HDLBP TGFBI WWTR1 PTPRZ1 GRB2 ANG FOSL2 DCP2 GPC6 PTTG1IP PODXL GAPDH ENO1 TPST1 PHACTR2 EXOC3 CMBL PLEKHB1 TMEM154 FURIN DCN ETV3 GAMT DCBLD2 NUDT22 BLOC1S1 MMP28 CDC42SE2 ADGRG1 DCUN1D3 PPIB LMAN1 OLFML3 CD80 AP1S1 HMCES BASP1 LRP11 PSMB4 ITIH5 NDUFS6 SAYSD1 MGME1 FUCA2 RNF40 EVA1B TENT5A TET1 NREP WNT7A GREB1L HAND2 FNDC3B DNAJA1 VGLL1 TCEAL9 OSBPL11 TENM4 DPP6 DYNLL2 CD164 SPCS3 BZW2 NRG1 ANXA5 TSPAN31 TUBB6 BMP6 USP28 NEXN MLF1 MORF4L2 PDCD6 WNT3A TMT1B CTSL PARP1 NFE2L2 SLC38A1 SKIL ABRACL TMEM88 PGP TPD52L1 FKBP10 ATP5MC3 POMP FOXQ1 PRSS35 CD226 BMP5 CD9 AHNAK SLC39A2 SLC7A2 ITM2C CRABP2 AP2M1 KRT10 PPP1R14B ATP5F1A HK2 ING2 DOK4 LGR5 SNAI2 MKRN1 CXADR ARPC3 CLEC1A JTB BMP4 SPART HAVCR1 SNRPN LY6E ARL4A SC5D GJD3 TLN2 PPFIBP2 B3GNT2 CDA MCUB PXDN F5 HDAC2 TMEM9B TMSB4X DLX3 RPL39 AK4 COL23A1 NUDT16L1 GAL NMRAL1 SAMM50 APCDD1 PSIP1 MAP1B RIOK3 KLK8 KIF15 RGS10 G3BP2 ARHGAP5 ENPP1 AK3 PDLIM7 TEAD1 FOXH1 USP44 IGFBP6 ITGA5 PIK3R1 TMEM98 MCM3 SYNE2 IFI6 TPM4 VGLL3 LSAMP IGF2BP2 GPC3 HTATIP2 INSL4 IHH SERINC5 BACE2 GATA2 TSPAN13 ZNF593 PRDX2 GATA6 PSME2 BHLHE40 TNNT1 TAGLN2 NASP TERF1 MACROD1 MTTP FAM114A1 PDPN CALM1 CGA COL5A1 PRAF2 FGD3 PAPSS1 TMSB10 MRPL34 TBX4 NAP1L1 EPSTI1 SPINT1 SERINC3 MRPL41 TM4SF5 CAP1 TGIF1 TIMM17B TSPAN6 HSP90B1 KPNA3 EMC4 MSRB3 CXCR4 TNNI3 IGF2BP1 PEBP1 ARL3 WNT2 ELF1 S100A6 EMP2 UCHL1 TLCD4 ABHD12 CDH5 REEP6 HAND1 VEGFA SH3BP4 S100A13 UXT SPP1 EHMT2 CHEK1 EIF4EBP1 KRAS ENPEP COLEC11 HSP90AB1 AMER2 ID1 IFI16 SFN FJX1 CTHRC1 POU5F1 DPPA4 HNF4A SDCBP PDXK AMOT ISOC1 FGF7 APOM SBDS GNB1 GRAMD1A TCF4 EXOSC7 DENR RNASET2 S100A16 PKM ENSA DPP7 LBH ADAMTS1 CREM WIPI1 VEGFC ARPC5 HTRA1 KATNBL1 RAB34 TRPV2 SINHCAF SLC5A6 FBXO21 EBP LGALS3 SALL4 MPP1 DENND2C CCKBR AGPAT3 MPC2 NUCB2 TPM1 HACD1 POLR2I ETFB CHP1 NOSTRIN TBC1D2B TRMT112 PTBP3 COLGALT1 ADAP2 PDLIM3 PROS1 SKP2 PGF SUPT16H SMAD5 CCNE1 SIPA1L2 PLA2G12B MYDGF RAB2A SAT1 ITGA3 HGF RPS6KA4 PRSS23 PLAC1 ZNF281 SMCO3 TALDO1 TSPAN4 TIMP1 SCNN1A EPCAM PAPSS2 GLIPR2 LUC7L SCCPDH EPHA4 GRN L1TD1 BEX4 UBA1 ATP5IF1 PDZD4 MME PLEK2 ALDH1A1 ID4 PRDX5 LIX1 CLTA CD59 ANPEP ACOT13 MLLT3 GALNT1 ARHGAP10 MORC3 ELOVL6 NHERF1 LAMTOR5 CUTA IL17RD ZNF770 ZIC2 KLHL14 FLRT3 DLX5 TXLNG RASSF3 NRP1 ATOX1 KHDC1L IL6R NGLY1 TCN2 PWP1 MAP3K4 UCP2 CELF1 COL6A3 MFSD12 ETV4 THYN1 NIT2 RSPO3 FGF4 BAMBI CD81 NODAL EGFLAM RRM1 POT1 SEZ6L2 PSMD11 PCOLCE PAAF1 XPNPEP1 CMPK1 PCDH7 DNAJC15 MXI1 TSPAN12 AGRN NONO FABP3 RECK SP6 PTK2 COL6A2 KLHL23 FZD7 KIF5C ENAH PRDX4 SH3D19 DBNDD2 M6PR MED30 ADI1 SOD3 RBMS3 MRPS2 MYH10 FAM216A IRX2 UTF1 ZCCHC24 TET2 LGALS2 SLC26A2 MRPS33 DLGAP5 CLDN7 LHFPL2 SOX4 SMAGP FOXF1 CNN3 TXNDC5 BMP2 OSBPL1A NTNG1 COMMD6 FADS3 FYB1 ETS1 DNPEP ASGR1 TRIM28 MAD2L2 NDUFA5 SSBP3 ABCD2 FGF1 PLAU PKIG MDK VCL SLC35B3 RBBP4 TNNC1 ISM1 LIN28A MFGE8 RSPO2 ZNF554 NPPA SHTN1 YWHAZ DNMT3A TRIP10 MTHFD1 EPAS1 CDC42SE1 GLYCTK ACTL6A OTX2 PTPRF KHDC3L DPP4 CRIPTO VTN ACER3 GPSM2 GSTM3 AK2 XAGE3 POLR2G TFAP2A DPPA2 PAK1 POSTN CDKN1C RFLNB TACC1 HAUS5 LIMA1 FZD5 MCM2 FLNA FBXO9 MYBL2 GABRB3 ALDH3A2 HINT2 CD63 RBBP7 CHMP2B SERPINB9 CLMP ADAMTS9 BCAT1 PGAM1 TFCP2L1 TUBA1A UBE2M ERVMER34-1 ZFAND2A SPTBN1 STARD10 SH3KBP1 RAB20 ITGB2 ADH5 ARHGEF5 ZSCAN10 PLAC8 ADAM12 HPCAL1 SP8 RHOC HEBP2 COL1A1 IL1B TMEFF1 HAUS1 CRLF1 LRP2 SCD IDH2 TIMM17A REXO2 IDH3A TMEM263 FTH1 PAGE4 MIMS1 PRPS1 NDUFS2 JDP2 LAMB1 PDIA4 ASPH SBSPON ISYNA1 PRKRA UCHL3 PIM1 PIGM FGFR3 MRLN GNG2 LTA4H SH3BGRL2 DSP LMNA SULT1C4 KRT19 RNF135 SMIM13 FOXA1 TNFRSF1A KGD4 UNC5B SLC25A39 NUDT4 HYPK IFT22 MYO10 LRP4 SH2D4A COL3A1 BSG ZNF644 HNRNPH1 PIH1D1 PHYHD1 HMGN5 PCDHGA12 ESRRA KIF22 PDZRN3 SLC3A2 EIF4G2 PIMREG PSAP NRP2 FOXN3
Column: 41556_2024_1367_MOESM4_ESM.xlsx-Supplementary_2-CYNOMOLGUS_MONKEY

Genes (1261): PARP1 RAB34 PHLDA2 MYC CDH3 ANXA2 DLX3 HNRNPL CAPN2 MEST PSIP1 ANKRD9 SLC39A4 RCN1 EDEM1 ATP1B1 SBSPON CRIPTO ATXN7L3B PERP IGF2BP2 TNKS2 SOX17 ATP1B3 UCHL1 ACADS PRRX2 FOXA2 UACA SET ANXA4 MRPS33 IDH1 PXDC1 LLGL2 SORL1 RARRES1 SSB ADAMTS9 SLC26A2 RBMS3 CDH2 BAZ1A GSC RNASEK ITGA5 PRXL2A PPIB TUBB2B CDC42SE2 KIF22 RBBP7 STXBP5L NOSTRIN NONO ZNF281 PTPRN TEAD3 FUCA2 PPID KATNBL1 L1TD1 SLC5A6 HMGB3 CRHBP CECR2 FGF12 DHRS11 SEPHS1 TWSG1 TXNDC5 KIF2A S100P GNG12 SMAP2 PIGM PSAP CCNG1 USP28 CRABP2 JPT1 ADD3 GPC3 TPM2 DNAJA1 HSD17B2 BCAT1 CDC20 PCOLCE2 ERICH2 SMARCA1 PIAS2 CD164 PEBP1 FUS ZCCHC24 MSN NUDT16L1 ID1 STRADB MAD2L2 FTHL17 RSPO2 SFR1 SH3BGRL2 GRB2 KHDC1L LRRC1 EPAS1 HAS2 USP15 PTTG1 FGFR3 FXYD6 TGFBI HSBP1 NRP1 PROS1 BSG LSAMP CDH11 SLC44A1 ETV3 PLGRKT GLT1D1 PAPOLA KIT MAPK6 CLDN7 REXO2 DNAH2 APCDD1 ZNF625 BLOC1S6 PGP NET1 PITX1 B3GNT2 GAS6 CBS CHMP2B MVP CALM1 ACOT13 IGF1R GFER LY6E SDC4 MRLN TMEM154 NINJ2 PIMREG COLEC11 PDZD8 ARID3A USP44 CTSL CELF1 CRLF1 ANOS1 PPP1R14B LAMA1 CASTOR2 RNF135 PLEKHB1 MFSD12 TPST1 ADM ARPC3 GRB7 GAPDH INSL4 PRCD ITIH5 HAND2 SEZ6L2 PYGL ENPP1 RRBP1 TCAF1 PCSK5 GNPAT VENTX VGLL1 VEGFA M6PR EBP SFN AP1S1 TNNI3 MTTP MCM5 GINS2 FBXO9 UNG SPTSSA ALPL FLRT3 ZNF175 DAG1 IGF1 WEE1 LRP4 TGFB1I1 SAT1 PKIG RBBP4 CNN3 CCKBR CLDN6 PMP22 RNH1 LPP CMTM6 PTPRG FSD1 ADGRG1 LZIC PTPRF TGIF1 ARPC5 DPPA4 WNK3 GALNT1 GRHL1 TLE5 KDM5B SLC39A2 ATP2B1 GADD45B GNAI1 ZNF593 F2 SAYSD1 COPS8 PRDX5 S100A14 CDKN1C SLC16A14 FKBP11 FSTL1 SHOX2 PKP3 JUN PITX2 RER1 HAPLN3 COMMD7 KRT19 CD151 CA2 ISM2 TMT1B RRM1 GSN GJA1 KGD4 KRT18 CLN5 SPINK1 PDIA4 TERF1 FUCA1 RGS10 ERRFI1 NRIP1 CTHRC1 HSBP1L1 DYNC2H1 NODAL SLC7A3 ARL3 TIMM17A MORC3 CNPY2 BCKDK BMP4 PAK2 PAGE4 IL23A FSCN1 DZIP1 FOXH1 REST CALU FOXA1 ATP6V0B FGF2 TMEM54 LEFTY1 RGS5 SIPA1L2 TPM1 VGLL3 NNAT NOTUM SPCS3 ECE1 TXN CLMP SMPD2 TRIP4 AMOTL2 P3H1 TMED2 TRAPPC3 ARL6IP5 DENND2C DUT DPPA3 DYNLL1 KYAT3 CUTA SPARC BEX1 WWC2 TUBA1A S100A11 NADK2 CRTAP COL23A1 PCOLCE NUSAP1 RNF217 ANPEP GATA4 SFRP2 ADI1 ADAMTS6 IFI6 YWHAZ NR2F6 JTB DAXX GTF2I COL4A2 CMPK1 SERPINE2 CA11 ALDH1A1 PXDN SH2D4A GAMT ASS1 NOAZFP BST2 CTSE BLOC1S1 CD9 CSAD MPP1 OLFML3 CCDC106 LMAN2 MORC4 TXNIP FGF7 OS9 H3-3B BRD3 SCD CMBL TPRG1L TENM4 RRAGD PDZRN3 BACE2 RPP25 JDP2 ZNF706 DNAJC15 SBDS AK3 NQO2 DSP FOXN3 PLAC8 TRPV2 HMGA1 FAM114A1 CCND3 POLR2G CLDN4 PNRC1 OOEP MXI1 NDUFS2 CCNE1 FDX1 PSME4 IL6ST MDK MME ALDH2 CDCA7L ZMYND8 TMEM9B MARCKS ALDH7A1 TAGLN ARL8B TTR TMSB4X GPRC5B IGSF8 GANAB BTBD10 EXT1 UBE2M ATF3 OTX2 EIF4G2 PPARG HAND1 ZPR1 CEBPB COMMD6 TUBB6 COL6A3 IL6R BOD1L1 SSBP3 SMARCA2 S100A16 UCHL3 WNT3A SH3D19 ZIC3 SUMO1 KRT10 CRMP1 NDUFA5 ERLEC1 AKR1B1 ISCA2 PAK1 ZSCAN10 CCND2 RNASE4 GABRB3 HNF1B DYNLL2 PDPN G3BP2 TFPI FKBP1A ATP6AP2 ATP6V1E1 TTC3 PTTG1IP VCL LEF1 ELOVL6 BEX4 CCDC28B FZD4 MORF4L1 UBA1 ATOX1 ATP6V0E1 COL9A2 SUPT16H MSH2 SSTR2 GATA2 ARPC1B ENO3 DPPA2 ABRACL SYNE2 LIMA1 VDAC1 RHOC FRMD4B TET2 KDELR2 APBB2 UCP2 PCLAF CGA SFRP1 MYO10 RAB14 AK2 TMEM256 TLN2 ITM2B RABAC1 WNT5B SLC38A1 TENT5A ANXA5 DBN1 GPC6 CHPT1 ADAMTS19 NMRK1 SNX4 ARL1 ZNF638 EGR1 MGST2 SFT2D1 SHTN1 WIPI1 JARID2 ETV4 TFDP1 ELF1 LGR5 GSE1 TINAGL1 AIF1L TFAP2C NUDT4 TAGLN2 HOXA10 SPATA6 EDF1 ODC1 ZNF362 WDR54 LRRIQ1 SALL2 REEP3 PON2 RAB20 VCAN MLLT3 TIMM17B TMEM263 PRSS35 RCC2 NAP1L1 MDH1 CTBP2 RECK GAL TRABD2B GCLM MRPS2 CBX1 DNAJA2 DPPA5 TEAD1 FUOM DDOST CSGALNACT1 CASP3 GLYCTK ITGA3 RASSF8 PDLIM3 NAV3 HDAC2 RIOK3 CD226 QSOX1 HDLBP SERINC3 SNX2 HPCAL1 RAB2A HAUS1 GSTM3 POSTN OSBPL11 BMP2 COL3A1 HTRA1 IDH2 SNRPF GNB1 TIMP1 SLC35B3 SULT1C4 RPL39 FAM216A S100A6 FBXO2 ETS1 ASPSCR1 ANXA6 RSRC1 FNDC3B ETF1 NPPA POLR1D PRAF2 MACROD1 PECAM1 LIX1 STAM TMSB10 CAVIN3 UBE2B PHACTR2 KIF15 SP8 RPS6KA4 NID2 DOK4 KHDC3L GPSM2 PDGFRA HAVCR1 AGRN CDA RNASET2 BIRC5 SPG21 EIF4EBP1 ZFP36L2 ESRRA HLTF TMEM205 COL1A2 TMEM138 APOM POLR2I ITGA1 CEBPD COL5A1 VRTN DCP2 LAMTOR5 CTSB ARPC1A GPX4 SMARCD1 SOX2 ISM1 FOXF1 NT5DC2 TMEM45A DENND1C TNNT1 MSX2 COLGALT1 DDAH2 SLC29A1 ANG LMNA PAPSS1 PRSS23 GFPT2 TSPAN4 DCAF5 CD81 PCP4L1 ACTL6A NR2F2 BEX3 MYBL2 FKBP3 RAB17 PLAU UGDH LMO4 ASGR1 ZEB2 HNRNPH1 ECM1 ZNF554 PAMR1 SPRY2 PIK3R1 IL1B LCP1 KLHL14 OSBPL1A GALM KRAS TRIP10 CRB3 UNC119 SMIM13 TMEM88 ISYNA1 VAMP8 PGAM1 NOL12 DBNDD2 PALLD SPINT1 ELL2 ATP5MC3 CYRIB HS6ST2 NUDT22 TCN2 SMAD5 CADM1 METTL9 PDXP SPTBN1 LRATD2 DRAM1 ADAM12 THYN1 RAB25 TMEFF1 FZD7 LAMB1 DLGAP5 CHP1 SALL4 RHEB TRIM71 FGF4 IFI16 HMCES KDELR3 MIMS1 NFE2L2 GPM6B TXLNG RFLNB LAMA2 SPART TBC1D2B EID1 KRT7 HPN LDB2 TCF4 IGFBP3 AFAP1L2 EBPL PABPC4 EMP3 FCGRT ABCA1 EMP2 LGALS3 GRAMD1A SAMM50 CEP85 SLX9 NRG1 PPIC HEG1 VTN TLCD4 DPYSL2 MRPL34 COL5A2 FURIN PIK3CB TNNC1 WNT7A ITGB1 MLF1 EXOC3 OLFM2 EPB41L2 ACOT7 NRP2 STXBP6 MTHFD1 REEP5 MFAP5 NME4 ZNF608 MMP28 MYDGF COL18A1 SPINT2 VEGFC PLEK2 PDCD6 MGLL MARCKSL1 VPS29 ATP5F1A PTBP3 SHISA5 PRTG LIMD2 PKDCC MCM2 SEMA6A IGF2BP1 PIM3 NLRP7 CDC34 FOXQ1 KIF5C EPCAM LRP11 ERVMER34-1 PTBP2 PRMT1 SC5D OAZ1 NDRG2 RASSF10 FGF1 COL6A2 DND1 PHC2 CD59 MBD2 ADH5 HES1 MGME1 CD63 PLA2G12B PDZK1 ENPEP SNRPN CFDP1 SLC39A8 NUCB2 HNRNPUL1 SUZ12 RPIA PPFIBP2 PAFAH1B3 ADGRL3 BMP6 CLEC1A HYPK MEIS2 EXOSC7 WNT2 HMGN5 DCBLD2 TWIST1 ZDHHC24 TRIM2 BTG2 SVIP ARHGEF5 CTNND1 POMP ING2 EMC4 PIM1 FTH1 PLEKHO1 MFAP2 NHERF1 FNIP2 COMTD1 FRZB SERPINH1 ZNF770 DMKN VSNL1 CLTA LRP2 LMO3 NEXN APOA1 CXCL12 RND2 CD55 GRN ARL4D TFAP2A GALE ASPH IFT22 TACC1 CPXM1 HGF DUSP5 CALD1 HMOX2 NTNG1 VIM S100A13 PRDX1 XAGE3 LHX1 WASF3 FLNA MCM3 DLX5 ENAH PLTP TBX4 TMEM62 BMP5 DNMT3B MCUB SERPINB9 PINK1 SMCO3 MDFI DUSP6 PHB1 COL1A1 ACVR1B SNAI2 OSTF1 DUSP4 RAB11A NLRP2 CD80 FOXA3 DPP6 GRAMD2A IHH ADAMTS1 TCEAL9 NECTIN2 ITM2C SKIL HOXA9 MPEG1 SMAGP EFHD2 TCF7L2 SLC2A3 ZIC2 SMURF2 CD47 EHMT2 TNIK CHSY1 ACTR3 ATP6V0C TMEM150C TAX1BP1 NASP PMAIP1 TPD52L1 ARL4A GPX8 VEGFB LIN28A KAT7 CDC42SE1 CUEDC2 FYB1 ABHD12 RSPO3 LAMC1 UBB CAB39L STARD10 HSDL2 LMAN1 F11R APOC1 CENATAC AMOT FN1 IRX4 S100A10 FJX1 SOD3 POU5F1 TMBIM6 CDK7 RMDN3 MPC2 LTA4H SLC3A2 PDZD4 MED30 BZW2 CKAP4 DNPH1 MSRB3 CCND1 IFITM1 BAMBI HELLS LAIR2 AKIRIN1 LSR TPM4 ITGB5 BASP1 PRDM1 LGALS1 AP1S2 PCNA EPSTI1 GNAI2 TPT1 LGALS2 GREB1L TCF3 PGF PDLIM7 ACER3 CREB3L1 IGFBP6 ITGA6 CLNS1A CAP1 EIF1B FOXO4 PRDX4 ABCD2 HAPLN1 TMED5 AKT1 PEG10 MCM6 LHFPL2 RDX ADAM19 AHNAK SPMAP2 TEK HSPB1 STMN1 USP25 IL17RD TALDO1 PMEPA1 AGPAT3 GMCL1 PLAC1 CXADR HSP90B1 EMILIN2 SPP1 PTK2 AP2M1 ARPC2 PHYHD1 NR6A1 MORF4L2 ATP5IF1 TOP1 HDHD5 GAL3ST1 AVPI1 SH3BP4 F5 PBX1 PCDH7 POT1 GPR137 GCM1 PGRMC1 HNF4A UBALD2 GHITM HINT2 HSD17B1 ZNF644 CENPV EPHA4 DCUN1D3 CXCR4 CDH5 EIF1 HARS1 EGFLAM REEP6 DLX6 NPC2 TFCP2L1 TSPAN12 GDF3 PRKRA GATA6 ZNF229 NIT2 AFAP1L1 HMGB1 SEC11A TMSB15A SCNN1A WWTR1 LIN28B PWP1 MYH10 IGFBP4 TIA1 CSRP2 BIN2 IKBIP ADAM9 ITGB2 NREP GJA5 HTATIP2 PAPSS2 CPE UBE2E3 MSH6 PIH1D1 GLIPR2 CREM PTPRZ1 LAGE3 AK4 NANOG ARHGAP10 PDCD5 UNC5B UFC1 NPPB ZFAND2A MBNL3 LUM EOMES NES HDDC2 HEBP2 MYO1E PDXK RBPMS2 MKRN1 PRR13 ETFB ISOC1 PTMA SNX3 ADAP2 MRPS17 SH3KBP1 TM4SF5 DCN COL4A1 FOLR1 MAP1B PODXL PTGDS IRX2 PID1 KLHL23 DPYSL3 FBN2 TRIP6 FABP3 ABCG2 ZNF503 LARP7 FGD3 EVA1B USB1 FKBP10 PSMB4 TRMT112 BNIP3 CCNH ALDH3A2 BRI3 TNIP2 ID4 LBH HPDL RDM1 FADS3 DPP7 RPA3 SLC7A2 PEPD KLK8 APOO CHEK1 FOSL2 FGF17 SP6 DPP4 HSP90AB1 NAB1 SCCPDH KRT8 ZNF462 ANP32A SRPX2 COL6A1 APOE XPNPEP1 FAM107B CCDC80 PSME2 SKP2 FZD5 LOXL2 MAGED1 RASSF3 SLC16A9 TIGAR CASK GNG2 IDO2 KPNA3 MRPL41 UTF1 ARHGAP5 SDCBP RHOBTB3 TMED3 CDCA7 MFGE8 PAAF1 PPP1R1A PSMB7 CBX5 PCBD1 RNF40 BHLHE40 ENSA PDK1 MAGED2 CYP11A1 TET1 DENR TRIM37 DEPDC7 TRIM28 MRPS30 PRPS1 NMRAL1 NECTIN3 TNFRSF1A SOX4 TSPAN3 MAP3K4 SINHCAF PKM GATA3 DNPEP GSTM5 TSPAN6 NIPSNAP1 MRPL57 LUC7L TMEM98 SLC25A39 LIFR PRDX2 SDF2L1 GPX2 NDUFA13 ARL6IP4 UXT TUBA1B IGFBP2 TOP2A HERPUD1 SERINC5 AMT DNMT3A HACD1 SNAPC5 HM13 PKIB SAT2 NGLY1 HK2 TSPAN13 P4HA1 HAUS5 IDH3A PSMD11 AMER2 TMEM141 ENO1 NDUFS6
Column: 41556_2024_1367_MOESM4_ESM.xlsx-Supplementary_2-Unnamed_8

Paper: PMC10940163 (part 1 of 2)
